Paper: PMC8218915
Source: Rummagene, which extracts columns of genes from supplementary tables. Genes are given as human symbols even where the study used another organism, and not in the table's order.

Column: BMRI2021-4312850.nxml--Unnamed_0
Caption: which introduces the detailed function and potential carcinogenic pathways of the above 19 genes. **Table 6**  Metavalidation results of selected genesALPIAMACRANKHD1ARHGAP44ARHGEF15ARHGEF26ATXN8OSCRISP3HOPXHSPB8LSM7MAFBNGRNPPP3R1RDH5SLC5A1SPARCSPRR3TCTN2
Genes (18): HOPX ALPI SPRR3 PPP3R1 RDH5 LSM7 ANKHD1 ARHGEF26 ARHGEF15 TCTN2 CRISP3 NGRN SLC5A1 MAFB AMACR SPARC ARHGAP44 HSPB8
